Paper: PMC10652504
Source: Rummagene, which extracts columns of genes from supplementary tables. Genes are given as human symbols even where the study used another organism, and not in the table's order.

Column: 40246_2023_549_MOESM1_ESM.xlsx-S7-Supplementary_Table_S7_-_BP4_and_PP3_criteria_BP4_and_PP3_thresholds_for_subset_of_78_genes_with_specific_recommendations_from_ClinGen
Caption: list of cancer genes to which these specifications apply is compiled in Additional file **1**  Additional file 1. Supplementary Table S1-Cancer genes: The process of criteria modulation and variant classification for cancer genes has particular specifications in our service that differ from our general rule. Below is a compilation of the cancer genes to which these specifications apply
Genes (77): ACADVL AKT3 APC ATM ATP7B BRAF BRCA1 BRCA2 CDH1 CDH23 CDKL5 CFTR COCH COL3A1 DICER1 ETHE1 FBN1 FOXG1 GAA GAMT GATM GCK GJB2 HNF1A HNF4A HRAS ITGA2B ITGB3 KCNH2 KCNQ4 KRAS LDLR MAP2K1 MAP2K2 MECP2 MLH1 MSH2 MSH6 MTOR MUTYH MYBPC3 MYO15A MYO6 MYO7A MYOC NF1 NRAS NSD1 OTOF PAH PALB2 PDHA1 PIK3CA PIK3R2 POLG PTEN PTPN11 RAF1 RET RIT1 RUNX1 RYR1 RYR2 SCN5A SHOC2 SLC19A3 SLC26A4 SLC6A8 SLC9A6 SOS1 SOS2 TCF4 TECTA TP53 TSC2 UBE3A USH2A
